Paper: PMC12234594
Gene lists read by software from the paper's tables and supplementary files (Rummagene). Names were converted to human gene symbols, whatever the organism studied; row order is not kept.

Column: 10753_2024_Article_2233.nxml-Table_1-Gene
Genes (6): IL13, IL17A, IL4, IL5, LTA, TSLP
